Source: Rummagene, which extracts columns of genes from supplementary tables. Genes are given as human symbols even where the study used another organism, and not in the table's order.

Genes (6): RPS16 RPS18 RPS20 RPS21 RPS17 RPS19
Column: NOP2-11-e2095-s001.pdf-2-Unnamed_0

Paper: PMC10825071
